Gene lists read by software from the paper's tables and supplementary files (Rummagene). Names were converted to human gene symbols, whatever the organism studied; row order is not kept.

Genes (6): REL, PRDM1, RB1, CDK6, EIF3H, TP53
Column: microarrays-04-00551.nxml--Candidate_Genes
Caption: chromosomal regions 8q24, 9p23 and 19q13 for the former and 9p21 for the latter (**Table 5**)  The most important recurrent genetic aberrations in Peripheral T cell lymphomas (PTCLs)RELPRDM1CDK6EIF3HCDKN2A, CDKN2B, MTAP-ZEB1, ARHGAP12, KIF5B, EPC1, CCDC7RB1TP53

Paper: PMC4996401
